Source: Rummagene, which extracts columns of genes from supplementary tables. Genes are given as human symbols even where the study used another organism, and not in the table's order.

Genes (23): SLC34A1, DAB2, TMEM60, CPS1, GATM, SLC7A9, SYT1, SHROOM3, UMOD, WDR72, STC1, TFDP2, SLC22A2, DACH1, VEGFA, ANXA9, GCKR, CST3, SLC6A13, ATXN2, WDR37, PRKAG2, GABRR2
Column: v1.xml-Table_1-Gene_s

Paper: PMC3562706
